Paper: PMC5824446
Source: Rummagene, which extracts columns of genes from supplementary tables. Genes are given as human symbols even where the study used another organism, and not in the table's order.

Column: 12974_2018_Article_1085.nxml--Gene
Caption: GAPDHIGF1LIFCNTFVegfaTNFIL1biNos(NOS2)IL6
Genes (6): TNF, IL6, GAPDH, LIF, IGF1, CNTF
